Source: Rummagene, which extracts columns of genes from supplementary tables. Genes are given as human symbols even where the study used another organism, and not in the table's order.

Genes (19): ARHGAP15 BUB1 CHN1 CKAP2L COBLL1 CSRNP3 EHBP1 ERMN FARP2 HAAO MGAT5 MTIF2 NTSR2 PPM1G PPP1R1C PRKRA PUS10 TRIB2 TTL
Column: v1.xml-TABLE_II-GENE_symbol

Paper: PMC3597340
